Gene lists read by software from the paper's tables and supplementary files (Rummagene). Names were converted to human gene symbols, whatever the organism studied; row order is not kept.

Genes (10): ATM, ATRX, GNAS, KRAS, MYC, PIK3CA, RNF43, SMAD4, TGFBR2, TP53
Column: v1.xml-Table_2-Patients_Who_Had_Both_Ascites_and_Tissue_NGS_n_37

Paper: PMC13761630
